Paper: PMC10195678
Gene lists read by software from the paper's tables and supplementary files (Rummagene). Names were converted to human gene symbols, whatever the organism studied; row order is not kept.

Column: 41551_2022_968_MOESM4_ESM.xlsx-Sheet1-Supplementary_Dataset_1_On-target_off-target_and_penalty_score_analyses_used_to_select_the_final_MitoKO_DdCBE_pairs
Caption: or GFP enabling fluorescence-activated cell sorting (FACS) of transiently transfected cells (Extended Data Fig. **1**)  On-target, off-target and penalty score analyses used to select the final MitoKO DdCBE pairs
Genes (13): MT-ND1, MT-ND4L, MT-ATP8, MT-ND2, MT-ND4, MT-CO3, MT-CO2, MT-ND3, MT-ATP6, MT-CYB, MT-ND5, MT-CO1, MT-ND6
